Paper: PMC4068797
Source: Rummagene, which extracts columns of genes from supplementary tables. Genes are given as human symbols even where the study used another organism, and not in the table's order.

Column: nihms588441.pdf-0-Unnamed_2; nihms588441.pdf-1-Geneb; NIHMS588441-supplement-1.pdf-7-Genea; NIHMS588441-supplement-1.pdf-8-Unnamed_2; NIHMS588441-supplement-1.pdf-9-Unnamed_2; and 1 more
Caption: in China, Japan and South Korea, totaling 2,098 CRC cases and 6,172 cancer-free controls (**Supplementary Tables 1 and 2**)
Genes (9): CD9, NXN, FEN1, TGFB1, TCF7L2, FADS1, FADS2, B9D2, MYRF

Column: nihms588441.pdf-2-Unnamed_1
Genes (16): RHPN2, CCND2, POLD3, CDH1, ATF1, SMAD7, BMP4, LARP4, CDKN1A, SCG5, PITX1, HAO1, NABP1, DUSP10, GREM1, MYNN

Column: NIHMS588441-supplement-1.pdf-21-Unnamed_2
Caption: in China, Japan and South Korea, totaling 2,098 CRC cases and 6,172 cancer-free controls (**Supplementary Tables 1 and 2**)
Genes (7): CD9, FEN1, FADS2, TGFB1, B9D2, MYRF, FADS1

Column: NIHMS588441-supplement-1.pdf-23-Unnamed_2
Caption: in China, Japan and South Korea, totaling 2,098 CRC cases and 6,172 cancer-free controls (**Supplementary Tables 1 and 2**)
Genes (21): POLD3, NABP1, CDKN1A, GREM1, SMAD7, RHPN2, BMP4, MYNN, SLC22A3, EIF3H, ATF1, BMP2, LARP4, SCG5, HAO1, CDH1, SHROOM2, LAMA5, DUSP10, CCND2, PITX1
